Gene lists read by software from the paper's tables and supplementary files (Rummagene). Names were converted to human gene symbols, whatever the organism studied; row order is not kept.

Genes (262): ACSM3, ACTA2, AGTR1, AHSP, AIF1, AKR1B1, ALAS2, ALDOB, AQP2, AQP3, AQP9, ARG1, ATP6V0D2, ATP6V1G3, AVPR2, AZU1, B3GAT2, BATF3, C1QA, C1QB, CA1, CA9, CACNA1C, CALB1, CALD1, CASR, CCL4, CCL5, CD14, CD160, CD163, CD19, CD1C, CD24, CD3D, CD3E, CD3G, CD4, CD44, CD52, CD68, CD7, CD74, CD79A, CD79B, CD86, CD8A, CD8B, CDH2, CLCNKA, CLCNKB, CLDN1, CLDN10, CLDN16, CLDN5, CLDN8, CLEC10A, CLEC4C, CLEC9A, CLIC3, CLIC5, CLNK, CNN1, COL12A1, COL1A1, COL3A1, COL5A1, CPA3, CPVL, CRYAB, CSPG4, CST3, CSTA, CTSD, CUBN, CXCL1, CXCL12, CXCL2, CXCR3, DCN, DDR2, DES, DPEP1, ELANE, EMCN, EMILIN1, ENHO, FAM151A, FAP, FBLN2, FBLN5, FCER1A, FCER1G, FCGR3A, FCGR3B, FCN1, FHL2, FLT1, FN1, FOXC2, FOXI1, FXYD4, GADD45B, GATA2, GATM, GLYAT, GNLY, GPX1, GPX3, GYPA, GZMA, GZMB, GZMH, GZMK, HBA1, HBA2, HBB, HBD, HBE1, HBM, HLA-DRA, HNF1A, HNF4A, HNF4G, HOPX, HSD11B2, ICAM1, ID1, IDO1, IFITM2, IL10, IL1B, IL2RB, IL3RA, IL6, IL7R, INSRR, IRF8, ITGA8, ITGAM, ITGAX, JCHAIN, KCNJ1, KDR, KIR2DL3, KIT, KLRB1, KLRD1, KLRF1, KLRG1, KRT19, LDHB, LEF1, LGALS2, LRP2, LST1, LTB, LUM, LY6G5B, LY6G5C, LY6G6C, LY6G6D, LY6G6F, LYZ, MIOX, MME, MMP2, MNDA, MPO, MS4A1, MS4A7, MT2A, MYL9, MZB1, NCAM1, NCOR2, NDRG2, NKG7, NOS2, NOSIP, NPHS1, NPHS2, NT5E, PAX2, PAX8, PDGFRA, PDGFRB, PDPN, PECAM1, PF4, PKIB, PLVAP, PODXL, PRDX2, PRF1, PTGS2, PTPRB, PTPRC, PVALB, RETN, RHBG, RORC, S100A12, S100A4, S100A6, S100A8, S100A9, SDC1, SEMA3G, SERPINH1, SFRP2, SLC12A1, SLC12A3, SLC13A1, SLC13A3, SLC14A1, SLC14A2, SLC16A7, SLC16A9, SLC17A3, SLC18A2, SLC22A6, SLC22A7, SLC22A8, SLC26A4, SLC26A7, SLC27A2, SLC34A1, SLC34A2, SLC3A1, SLC4A1, SLC4A9, SLC5A10, SLC5A12, SLC5A2, SLC7A13, SNAI2, SPON2, SPP1, SYNPO, TACSTD2, TAGLN, TCL1A, TEK, THBD, THY1, TMEM176A, TMEM213, TMEM45B, TNC, TNF, TPSAB1, TPSB2, UMOD, VCAM1, VIM, VPREB3, VWF, WT1, XCL1, XCL2, XCR1
Column: 41467_2023_37211_MOESM4_ESM.xlsx-1_Gene-to-cell-type_table-Gene
Caption: immune, and stromal populations based on canonical markers curated from the literature (Supplementary Data **2**)  Supplementary Data 2

Genes (540): ABCC1, ABCC2, ABCC3, ABLIM2, ABO, ABTB2, ABTB3, ACLY, ACO1, ACSL1, ACSM2A, ACSM2B, ACSS1, ACSS3, ADAM28, ADAR, ADCY9, ADNP, AFF3, AFF4, AFG3L2, AFMID, AGFG1, AKAP12, AKAP6, AKAP8, ALDH18A1, ALDH1A1, ALDH1L1, ALOX5, ALPK2, ANKDD1B, ANKMY1, ANKRD33B, ANO4, ANXA2, APP, ARFGEF3, ARHGAP24, ARHGAP28, ARHGAP32, ARHGAP42, ARID5B, ARPC2, ASAP2, ASXL3, ATF7IP2, ATG7, ATP9A, B4GALT5, BACE2, BAIAP2, BBS9, BIRC3, BMP2K, BTG1, C1RL, C3, CA12, CACNA2D3, CACNB2, CALCR, CALD1, CAMKMT, CANX, CARD11, CARS2, CASP6, CASP8, CAST, CAV1, CBX3, CCDC158, CCDC198, CCDC91, CCND3, CCSER1, CD24, CD44, CD99, CDC42SE2, CDCP1, CDH16, CDH4, CDH6, CDK5RAP2, CDS2, CDYL2, CEP70, CES3, CHD1, CHPT1, CHST11, CHST9, CIB4, CKB, CLDN10, CLEC18B, CLIP4, CLMN, CLSTN3, CMBL, CMTM4, CMYA5, CNKSR3, CNNM2, CNTLN, COBLL1, COL18A1, COL8A1, COP1, CP, CPEB3, CPQ, CRADD, CREB3L2, CRYL1, CTBP2, CTNNA3, CXXC5, CYP7B1, CYRIB, DCLK1, DDR2, DERL1, DHRSX, DICER1, DIP2C, DIXDC1, DLC1, DLG1, DLG2, DNAJC1, DNM1, DOCK9, DOK6, DPY19L2, DSP, DST, DYNC2H1, DYNC2LI1, EBNA1BP2, EDA, EFCAB13, EFNA5, EIPR1, ELF1, ELP4, EMX2, EPHA6, ERC1, ERI3, ESRRG, F8, FAM114A1, FAM120B, FAM13B, FAM149A, FAM219A, FANCC, FAT1, FBXL7, FBXW11, FGD6, FGF14, FHIP1A, FHOD3, FLNB, FLOT1, FMN1, FMO2, FNIP2, FOSL2, FRAS1, FREM2, FRMD3, FRMD6, G3BP1, GALNT10, GALNT2, GMCL1, GMDS, GNAS, GOT1, GPATCH2, GPC6, GPHN, GPR155, GPRIN3, GRIP1, GSR, GSTO2, GTF2IRD1, HAUS6, HECTD2, HILPDA, HK1, HK2, HM13, HMCN1, HMGN3, HMGXB3, HSD17B14, HSF4, HSPA9, IFI16, IGF1R, IGF2BP3, IKBIP, IKZF2, IL12RB2, IL15RA, IL20RB, INPP4B, INPP5F, IPO9, IQSEC3, IRAG2, IRF2BP2, ITGA1, ITGA3, ITGA6, ITGB4, ITPR1, ITPR2, JUN, KCNC3, KCND3, KCNJ3, KCNQ3, KDM1B, KDM5B, KDM6A, KHDRBS3, KIF13B, KIF2A, KLF12, KLF9, KLHL22, L2HGDH, L3MBTL4, LAMA3, LARGE1, LGI4, LIFR, LIN7A, LMTK2, LRP1B, LURAP1L, MACROD2, MACROH2A1, MAF, MAGI1, MALT1, MAP1LC3B2, MAP2, MAP3K20, MAP3K5, MAP4, MAPK14, MAPK9, MAPT, MASP1, MAVS, MCM9, MDFIC, MET, MGAM, MGST1, MIOX, MLIP, MLLT10, MOB3A, MOCOS, MORF4L2, MPPE1, MPZL1, MSH3, MSR1, MSRA, MTCP1, MTSS1, MVP, MXI1, MZT2A, NAMPT, NAPG, NBPF15, NDFIP1, NEDD9, NEGR1, NEK6, NFKB1, NFKBIZ, NLRC5, NPAS2, NPAS3, NPEPL1, NPM1, NR3C2, NR6A1, NSF, NSUN7, NT5DC3, NTN4, NTRK2, NUMB, OSBPL10, OSBPL11, OSBPL8, OSMR, OTOGL, OTULIN, P3H2, PAM, PAQR5, PARP14, PARP4, PARP8, PARP9, PAX8, PCED1B, PDCD6, PDE7A, PDE7B, PDK4, PDXDC1, PDXK, PDZRN3, PEBP1, PER3, PFKFB3, PGBD5, PHIP, PHYHIPL, PHYKPL, PILRB, PKHD1, PLAGL1, PLCL1, PLEKHH2, PLOD2, PML, PMM2, PPARD, PPARG, PRCC, PRICKLE2, PRKAR1B, PRMT2, PRP4K, PRUNE2, PSORS1C1, PTPN2, PTPN20, PTPN3, PTPRD, PTPRE, PTPRF, PTPRG, PTPRJ, QSOX1, RAI1, RAPGEF5, RARS1, RASA1, RB1, RBCK1, RBM47, RBMS3, RCAN2, RCC1, RDH13, RERE, RFX7, RHPN2, RIGI, RIPOR3, RNF128, RNF144B, RNF145, RNF152, RNF216, RNLS, RPS6KA2, RPS6KA3, RPS6KC1, RPTOR, RRAD, RSRC1, RTN4, SAMD9L, SBNO2, SCAPER, SCN9A, SDHA, SERINC5, SERPINA1, SERPING1, SETBP1, SETD3, SFMBT2, SFT2D2, SGIP1, SHISA9, SHROOM3, SIK3, SIL1, SIMC1, SINHCAF, SIPA1L3, SKIL, SLC12A8, SLC16A9, SLC22A4, SLC25A27, SLC25A37, SLC2A1, SLC35F5, SLC38A1, SLC3A1, SLC4A7, SLC5A1, SLC5A8, SLC6A3, SLC6A6, SLCO3A1, SMC4, SMG5, SMURF1, SMYD2, SNAP25, SND1, SNX10, SORCS1, SORT1, SOX4, SOX5, SP100, SPATA18, SPOCK1, SPON2, SPSB1, SQSTM1, SRSF4, ST3GAL1, ST6GAL1, STAT1, STAT3, STK10, STK32B, STK33, STON2, SUGCT, SUMF1, SYNDIG1, SYNPO, SYTL2, SYTL3, TACC1, TAF15, TANC2, TASP1, TBC1D12, TBC1D32, TBC1D4, TBC1D9B, TBX19, TCERG1, TCF7L1, TCF7L2, TENM3, TENM4, TERF2IP, TES, TET3, TGFBR3, THRB, THSD4, THSD7A, TIMM23B, TLL1, TM7SF3, TMC4, TMEM135, TMEM165, TMEM220, TMEM245, TMEM44, TMEM87A, TMOD3, TNFRSF14, TPM4, TRAPPC12, TRHDE, TRIM38, TRIM55, TRPM3, TSC22D3, TTC3, TTC39B, TTC39C, TUSC3, TYMP, UBA6, UBE3D, UNC5D, UPB1, VEZT, VWA8, WDR72, WTAP, WWC3, WWTR1, XAF1, XRCC4, XRN1, YBX3, YEATS2, YJU2B, ZBTB16, ZBTB38, ZFAND5, ZFPM2, ZHX2, ZMYND8, ZNF117, ZNF138, ZNF208, ZNF254, ZNF385B, ZNF395, ZNF521, ZNF586, ZNF680, ZNF804B, ZNHIT6, ZNRF3, ZSWIM5, ZYG11A
Column: 41467_2023_37211_MOESM7_ESM.xlsx-1_BAP1_DEGs-genesymbol_deg
Caption: of BAP1-mutants versus tumor cells from tumors without PBRM1 or BAP1 mutations. We identified 4**5**  Supplementary Data 5

Genes (535): ABCC1, ABCC2, ABCC3, ABLIM2, ABO, ABTB2, ABTB3, ACLY, ACO1, ACSL1, ACSM2A, ACSM2B, ACSS1, ACSS3, ADAM28, ADAR, ADCY9, ADNP, AFF3, AFF4, AFG3L2, AFMID, AGFG1, AKAP12, AKAP6, AKAP8, ALDH18A1, ALDH1A1, ALDH1L1, ALOX5, ALPK2, ANKDD1B, ANKMY1, ANKRD33B, ANO4, ANXA2, APP, ARFGEF3, ARHGAP24, ARHGAP28, ARHGAP32, ARHGAP42, ARID5B, ARPC2, ASAP2, ASXL3, ATF7IP2, ATG7, ATP9A, B4GALT5, BACE2, BAIAP2, BBS9, BIRC3, BMP2K, BTG1, C1RL, C3, CA12, CACNA2D3, CACNB2, CALCR, CALD1, CAMKMT, CANX, CARD11, CARS2, CASP6, CASP8, CAST, CAV1, CBX3, CCDC158, CCDC198, CCDC91, CCND3, CCSER1, CD24, CD44, CD99, CDC42SE2, CDCP1, CDH16, CDH4, CDH6, CDK5RAP2, CDS2, CDYL2, CEP70, CES3, CHD1, CHPT1, CHST11, CHST9, CIB4, CKB, CLDN10, CLEC18B, CLIP4, CLMN, CLSTN3, CMBL, CMTM4, CMYA5, CNKSR3, CNNM2, CNTLN, COBLL1, COL18A1, COL8A1, COP1, CP, CPEB3, CPQ, CRADD, CREB3L2, CRYL1, CTBP2, CTNNA3, CXXC5, CYP7B1, DCLK1, DDR2, DERL1, DHRSX, DICER1, DIP2C, DIXDC1, DLC1, DLG1, DLG2, DNAJC1, DNM1, DOCK9, DOK6, DPY19L2, DSP, DST, DYNC2H1, DYNC2LI1, EBNA1BP2, EDA, EFCAB13, EFNA5, EIPR1, ELF1, ELP4, EMX2, EPHA6, ERC1, ERI3, ESRRG, F8, FAM114A1, FAM120B, FAM13B, FAM149A, FAM219A, FANCC, FAT1, FBXL7, FBXW11, FGD6, FGF14, FHIP1A, FHOD3, FLNB, FLOT1, FMN1, FMO2, FNIP2, FOSL2, FRAS1, FREM2, FRMD3, FRMD6, G3BP1, GALNT10, GALNT2, GMCL1, GMDS, GNAS, GOT1, GPATCH2, GPC6, GPHN, GPR155, GPRIN3, GRIP1, GSR, GSTO2, GTF2IRD1, HAUS6, HECTD2, HILPDA, HK1, HK2, HM13, HMCN1, HMGN3, HMGXB3, HSD17B14, HSF4, HSPA9, IFI16, IGF1R, IGF2BP3, IKBIP, IKZF2, IL12RB2, IL15RA, IL20RB, INPP4B, INPP5F, IPO9, IQSEC3, IRF2BP2, ITGA1, ITGA3, ITGA6, ITGB4, ITPR1, ITPR2, JUN, KCNC3, KCND3, KCNJ3, KCNQ3, KDM1B, KDM5B, KDM6A, KHDRBS3, KIF13B, KIF2A, KLF12, KLF9, KLHL22, L2HGDH, L3MBTL4, LAMA3, LARGE1, LGI4, LIFR, LIN7A, LMTK2, LRP1B, LURAP1L, MACROD2, MAF, MAGI1, MALT1, MAP1LC3B2, MAP2, MAP3K20, MAP3K5, MAP4, MAPK14, MAPK9, MAPT, MASP1, MAVS, MCM9, MDFIC, MET, MGAM, MGST1, MIOX, MLIP, MLLT10, MOB3A, MOCOS, MORF4L2, MPPE1, MPZL1, MSH3, MSR1, MSRA, MTCP1, MTSS1, MVP, MXI1, MZT2A, NAMPT, NAPG, NBPF15, NDFIP1, NEDD9, NEGR1, NEK6, NFKB1, NFKBIZ, NLRC5, NPAS2, NPAS3, NPM1, NR3C2, NR6A1, NSF, NSUN7, NT5DC3, NTN4, NTRK2, NUMB, OSBPL10, OSBPL11, OSBPL8, OSMR, OTOGL, OTULIN, P3H2, PALS2, PAM, PAQR5, PARP14, PARP4, PARP8, PARP9, PAX8, PCED1B, PDCD6, PDE7A, PDE7B, PDK4, PDXDC1, PDXK, PDZRN3, PEBP1, PER3, PFKFB3, PGBD5, PHIP, PHYHIPL, PHYKPL, PILRB, PKHD1, PLAGL1, PLCL1, PLEKHH2, PLOD2, PML, PMM2, PPARD, PPARG, PRCC, PRICKLE2, PRKAR1B, PRMT2, PRP4K, PRUNE2, PSORS1C1, PTPN2, PTPN20, PTPN3, PTPRD, PTPRE, PTPRF, PTPRG, PTPRJ, QSOX1, RAI1, RAPGEF5, RASA1, RB1, RBCK1, RBM47, RBMS3, RCAN2, RCC1, RDH13, RERE, RFX7, RHPN2, RIGI, RIPOR3, RNF128, RNF144B, RNF145, RNF152, RNF216, RNLS, RPS6KA2, RPS6KA3, RPS6KC1, RPTOR, RRAD, RSRC1, RTN4, SAMD9L, SBNO2, SCAPER, SCN9A, SDHA, SERINC5, SERPINA1, SERPING1, SETBP1, SETD3, SFMBT2, SFT2D2, SGIP1, SHISA9, SHROOM3, SIK3, SIL1, SIMC1, SINHCAF, SIPA1L3, SKIL, SLC12A8, SLC16A9, SLC22A4, SLC25A27, SLC25A37, SLC2A1, SLC35F5, SLC38A1, SLC3A1, SLC4A7, SLC5A1, SLC5A8, SLC6A3, SLC6A6, SLCO3A1, SMC4, SMG5, SMURF1, SMYD2, SNAP25, SND1, SNX10, SORCS1, SORT1, SOX4, SOX5, SP100, SPATA18, SPOCK1, SPON2, SPSB1, SQSTM1, SRSF4, ST3GAL1, ST6GAL1, STAT1, STAT3, STK10, STK32B, STK33, STON2, SUGCT, SUMF1, SYNDIG1, SYNPO, SYTL2, SYTL3, TACC1, TAF15, TANC2, TASP1, TBC1D12, TBC1D32, TBC1D4, TBC1D9B, TBX19, TCERG1, TCF7L1, TCF7L2, TENM3, TENM4, TERF2IP, TES, TET3, TGFBR3, THRB, THSD4, THSD7A, TIMM23B, TLL1, TM7SF3, TMC4, TMEM135, TMEM165, TMEM220, TMEM245, TMEM44, TMEM87A, TMOD3, TNFRSF14, TPM4, TRAPPC12, TRHDE, TRIM38, TRIM55, TRPM3, TSC22D3, TTC3, TTC39B, TTC39C, TUSC3, TYMP, UBA6, UBE3D, UNC5D, UPB1, VEZT, VWA8, WDR72, WTAP, WWC3, WWTR1, XAF1, XRCC4, XRN1, YBX3, YEATS2, YJU2B, ZBTB16, ZBTB38, ZFAND5, ZFPM2, ZHX2, ZMYND8, ZNF138, ZNF208, ZNF254, ZNF385B, ZNF395, ZNF521, ZNF586, ZNF680, ZNF804B, ZNHIT6, ZNRF3, ZSWIM5, ZYG11A
Column: 41467_2023_37211_MOESM7_ESM.xlsx-1_BAP1_DEGs-ensembl_gene_id
Caption: of BAP1-mutants versus tumor cells from tumors without PBRM1 or BAP1 mutations. We identified 4**5**  Supplementary Data 5

Genes (536): ABCC1, ABCC2, ABCC3, ABLIM2, ABO, ABTB2, ABTB3, ACLY, ACO1, ACSL1, ACSM2A, ACSM2B, ACSS1, ACSS3, ADAM28, ADAR, ADCY9, ADNP, AFF3, AFF4, AFG3L2, AFMID, AGFG1, AKAP12, AKAP6, AKAP8, ALDH18A1, ALDH1A1, ALDH1L1, ALOX5, ALPK2, ANKDD1B, ANKMY1, ANKRD33B, ANO4, ANXA2, APP, ARFGEF3, ARHGAP24, ARHGAP28, ARHGAP32, ARHGAP42, ARID5B, ARPC2, ASAP2, ASXL3, ATF7IP2, ATG7, ATP9A, B4GALT5, BACE2, BAIAP2, BBS9, BIRC3, BMP2K, BTG1, C1RL, C3, CA12, CACNA2D3, CACNB2, CALCR, CALD1, CAMKMT, CANX, CARD11, CARS2, CASP6, CASP8, CAST, CAV1, CBX3, CCDC158, CCDC198, CCDC91, CCND3, CCSER1, CD24, CD44, CD99, CDC42SE2, CDCP1, CDH16, CDH4, CDH6, CDK5RAP2, CDS2, CDYL2, CEP70, CES3, CHD1, CHPT1, CHST11, CHST9, CIB4, CKB, CLDN10, CLEC18B, CLIP4, CLMN, CLSTN3, CMBL, CMTM4, CMYA5, CNKSR3, CNNM2, CNTLN, COBLL1, COL18A1, COL8A1, COP1, CP, CPEB3, CPQ, CRADD, CREB3L2, CRYL1, CTBP2, CTNNA3, CXXC5, CYP7B1, DCLK1, DDR2, DERL1, DHRSX, DICER1, DIP2C, DIXDC1, DLC1, DLG1, DLG2, DNAJC1, DNM1, DOCK9, DOK6, DPY19L2, DSP, DST, DYNC2H1, DYNC2LI1, EBNA1BP2, EDA, EFCAB13, EFNA5, EIPR1, ELF1, ELP4, EMX2, EPHA6, ERC1, ERI3, ESRRG, F8, FAM114A1, FAM120B, FAM13B, FAM149A, FAM219A, FANCC, FAT1, FBXL7, FBXW11, FGD6, FGF14, FHIP1A, FHOD3, FLNB, FLOT1, FMN1, FMO2, FNIP2, FOSL2, FRAS1, FREM2, FRMD3, FRMD6, G3BP1, GALNT10, GALNT2, GMCL1, GMDS, GNAS, GOT1, GPATCH2, GPC6, GPHN, GPR155, GPRIN3, GRIP1, GSR, GSTO2, GTF2IRD1, HAUS6, HECTD2, HILPDA, HK1, HK2, HM13, HMCN1, HMGN3, HMGXB3, HSD17B14, HSF4, HSPA9, IFI16, IGF1R, IGF2BP3, IKBIP, IKZF2, IL12RB2, IL15RA, IL20RB, INPP4B, INPP5F, IPO9, IQSEC3, IRF2BP2, ITGA1, ITGA3, ITGA6, ITGB4, ITPR1, ITPR2, JUN, KCNC3, KCND3, KCNJ3, KCNQ3, KDM1B, KDM5B, KDM6A, KHDRBS3, KIF13B, KIF2A, KLF12, KLF9, KLHL22, L2HGDH, L3MBTL4, LAMA3, LARGE1, LGI4, LIFR, LIN7A, LMTK2, LRP1B, LURAP1L, MACROD2, MAF, MAGI1, MALT1, MAP1LC3B2, MAP2, MAP3K20, MAP3K5, MAP4, MAPK14, MAPK9, MAPT, MASP1, MAVS, MCM9, MDFIC, MET, MGAM, MGST1, MIOX, MLIP, MLLT10, MOB3A, MOCOS, MORF4L2, MPPE1, MPZL1, MSH3, MSR1, MSRA, MTCP1, MTSS1, MVP, MXI1, MZT2A, NAMPT, NAPG, NBPF15, NDFIP1, NEDD9, NEGR1, NEK6, NFKB1, NFKBIZ, NLRC5, NPAS2, NPAS3, NPEPL1, NPM1, NR3C2, NR6A1, NSF, NSUN7, NT5DC3, NTN4, NTRK2, NUMB, OSBPL10, OSBPL11, OSBPL8, OSMR, OTOGL, OTULIN, P3H2, PAM, PAQR5, PARP14, PARP4, PARP8, PARP9, PAX8, PCED1B, PDCD6, PDE7A, PDE7B, PDK4, PDXDC1, PDXK, PDZRN3, PEBP1, PER3, PFKFB3, PGBD5, PHIP, PHYHIPL, PHYKPL, PILRB, PKHD1, PLAGL1, PLCL1, PLEKHH2, PLOD2, PML, PMM2, PPARD, PPARG, PRCC, PRICKLE2, PRKAR1B, PRMT2, PRP4K, PRUNE2, PSORS1C1, PTPN2, PTPN20, PTPN3, PTPRD, PTPRE, PTPRF, PTPRG, PTPRJ, QSOX1, RAI1, RAPGEF5, RASA1, RB1, RBCK1, RBM47, RBMS3, RCAN2, RCC1, RDH13, RERE, RFX7, RHPN2, RIGI, RIPOR3, RNF128, RNF144B, RNF145, RNF152, RNF216, RNLS, RPS6KA2, RPS6KA3, RPS6KC1, RPTOR, RRAD, RSRC1, RTN4, SAMD9L, SBNO2, SCAPER, SCN9A, SDHA, SERINC5, SERPINA1, SERPING1, SETBP1, SETD3, SFMBT2, SFT2D2, SGIP1, SHISA9, SHROOM3, SIK3, SIL1, SIMC1, SINHCAF, SIPA1L3, SKIL, SLC12A8, SLC16A9, SLC22A4, SLC25A27, SLC25A37, SLC2A1, SLC35F5, SLC38A1, SLC3A1, SLC4A7, SLC5A1, SLC5A8, SLC6A3, SLC6A6, SLCO3A1, SMC4, SMG5, SMURF1, SMYD2, SNAP25, SND1, SNX10, SORCS1, SORT1, SOX4, SOX5, SP100, SPATA18, SPOCK1, SPON2, SPSB1, SQSTM1, SRSF4, ST3GAL1, ST6GAL1, STAT1, STAT3, STK10, STK32B, STK33, STON2, SUGCT, SUMF1, SYNDIG1, SYNPO, SYTL2, SYTL3, TACC1, TAF15, TANC2, TASP1, TBC1D12, TBC1D32, TBC1D4, TBC1D9B, TBX19, TCERG1, TCF7L1, TCF7L2, TENM3, TENM4, TERF2IP, TES, TET3, TGFBR3, THRB, THSD4, THSD7A, TIMM23B, TLL1, TM7SF3, TMC4, TMEM135, TMEM165, TMEM220, TMEM245, TMEM44, TMEM87A, TMOD3, TNFRSF14, TPM4, TRAPPC12, TRHDE, TRIM38, TRIM55, TRPM3, TSC22D3, TTC3, TTC39B, TTC39C, TUSC3, TYMP, UBA6, UBE3D, UNC5D, UPB1, VEZT, VWA8, WDR72, WTAP, WWC3, WWTR1, XAF1, XRCC4, XRN1, YBX3, YEATS2, YJU2B, ZBTB16, ZBTB38, ZFAND5, ZFPM2, ZHX2, ZMYND8, ZNF117, ZNF138, ZNF208, ZNF254, ZNF385B, ZNF395, ZNF521, ZNF586, ZNF680, ZNF804B, ZNHIT6, ZNRF3, ZSWIM5, ZYG11A
Column: 41467_2023_37211_MOESM7_ESM.xlsx-1_BAP1_DEGs-hgnc_symbol
Caption: of BAP1-mutants versus tumor cells from tumors without PBRM1 or BAP1 mutations. We identified 4**5**  Supplementary Data 5

Genes (1627): AAAS, AAGAB, AAMP, ABCB6, ABCC1, ABCC3, ABHD12, ABTB2, ACAD11, ACAP3, ACAT1, ACLY, ACOT1, ACOT6, ACOT7, ACSL1, ACSM2A, ACSM2B, ACSM3, ACSM5, ACTN1, ACTR1A, ACTR2, ACVR1, ACVR1B, ACY3, ACYP1, ADAMTS10, ADAMTS9, ADAMTSL3, ADAP1, ADCY5, ADGRG1, ADIRF, ADM, ADM2, ADORA1, ADORA2A, ADRA1B, ADSS1, AFAP1L1, AFDN, AFF3, AGAP1, AGAP3, AGRN, AGT, AHCYL1, AHCYL2, AHDC1, AHNAK, AHNAK2, AK2, AK4, AKR1C2, AKR1C3, AKR1C4, AKR7A3, AKR7L, AKT1, AKT1S1, ALDH18A1, ALDH1A3, ALDH1L1, ALDH2, ALDH3A2, ALDH3B1, ALDH5A1, ALDH8A1, ALDOA, ALPK2, ALPL, AMIGO3, AMN, AMZ2, ANGEL1, ANGPTL4, ANKMY1, ANKMY2, ANKRD33B, ANKRD7, ANKRD9, ANKS3, ANLN, ANPEP, ANXA2R, AOC1, AP2A1, AP5Z1, APEH, APOL3, AQP1, ARF6, ARHGAP22, ARHGAP26, ARHGAP28, ARHGAP32, ARHGAP33, ARHGAP42, ARHGAP45, ARHGEF16, ARHGEF17, ARHGEF19, ARHGEF37, ARHGEF39, ARK2C, ARL3, ARL8B, ARMC1, ARMC5, ARPC2, ARRDC2, ARSI, ARSL, ASB13, ASB4, ASCC1, ASF1B, ASL, ASNS, ASPA, ASPG, ASPHD1, ASPSCR1, ATAD3A, ATF3, ATF7, ATG101, ATP13A2, ATP13A4, ATP5IF1, ATP5MC2, ATP6V0D1, ATP6V1C2, ATP8B3, ATXN7L1, ATXN7L3, AUTS2, AVPR1B, AXDND1, AZIN1, B3GNT2, B3GNT9, B4GAT1, BAIAP2, BAIAP2L2, BAMBI, BARX2, BCAM, BCAR1, BCAT2, BCL2, BCL9L, BCORL1, BDH1, BDNF, BEND6, BFSP1, BHLHA15, BHLHE40, BHLHE41, BICDL1, BICRA, BIN1, BMERB1, BMP1, BMPR1A, BMPR2, BOD1, BORCS6, BRCA1, BRD9, BRF1, BRSK1, BSDC1, BTBD16, BTBD2, BTBD6, C11orf52, C11orf68, C11orf71, C14orf180, C16orf96, C19orf81, C1QTNF6, C2CD3, C2orf42, C3, C3orf62, C5orf47, C6orf118, C8orf58, CA11, CA9, CALCOCO1, CALM1, CALML4, CALR, CALU, CAMK1G, CAMK2B, CAMK2N1, CAPN12, CAPN14, CAPN2, CAPN3, CARD10, CARS1, CASC3, CASP9, CASTOR1, CBX5, CBY3, CC2D2A, CCDC124, CCDC159, CCDC183, CCDC8, CCDC85A, CCDC85B, CCDC9, CCL2, CCL28, CCN5, CCND1, CCNE1, CD151, CD24, CD276, CD300A, CD300C, CD300E, CD300H, CD300LB, CD300LF, CD70, CD81, CD9, CDC42BPB, CDC42EP1, CDC42EP4, CDC6, CDCA3, CDCA4, CDCP2, CDH16, CDHR5, CDK11A, CDK11B, CDK18, CDK5, CDK8, CDON, CDPF1, CDR2, CEBPB, CELF4, CELF6, CELSR1, CEP128, CEP170B, CEP250, CES2, CES3, CES4A, CFAP119, CFAP221, CFAP73, CFDP1, CFL1, CGNL1, CGREF1, CHCHD4, CHD3, CHD4, CHD9, CHI3L1, CHLSN, CHST13, CIBAR1, CIITA, CIMIP2C, CINP, CIPC, CIT, CKB, CLBA1, CLCF1, CLDN3, CLDND2, CLIC6, CLIP2, CLMB, CLU, CMBL, CMIP, CMTM3, CMTM4, CMTR1, CNBD2, CNDP2, CNN3, CNNM2, CNOT4, CNP, COA8, COL16A1, COL23A1, COL4A4, COL6A2, COLGALT1, COPS7A, COPZ1, COQ8B, COX6A1, COX6B1, COXFA4L2, CPEB4, CPLANE2, CPLX3, CPNE1, CPNE7, CPQ, CPT2, CRACR2B, CRADD, CRAT, CRB3, CRIM1, CRIP1, CRIP2, CRISPLD2, CROCC, CRTC1, CRYAB, CSAD, CSGALNACT2, CST5, CTBP2, CTC1, CTDSP1, CTNND1, CTSL, CTSW, CTTNBP2, CUEDC1, CUX1, CX3CL1, CXCL14, CXXC5, CXorf58, CYB5A, CYP17A1, CYREN, CYTH2, CYTH3, DAB2IP, DAG1, DAGLB, DAZAP1, DBP, DCAF15, DCDC2, DCLK1, DCUN1D3, DDI2, DDIT4, DDO, DDX41, DEAF1, DEGS2, DENND1C, DEPP1, DESI1, DGAT1, DGLUCY, DHRS3, DHX34, DHX8, DIAPH1, DIXDC1, DKKL1, DMTN, DMXL1, DNAAF5, DNAH9, DNAJC16, DNAJC5B, DNASE2, DNM2, DNPEP, DOC2A, DOCK4, DOCK5, DOCK6, DOK4, DOLPP1, DPAGT1, DPF2, DPF3, DRAP1, DSCAML1, DSG2, DUSP1, DUSP18, DYNC1H1, DYNC1I1, DYNC2I1, EBP, ECHDC2, EDEM1, EDN1, EEF1AKMT3, EEF1D, EEF2K, EFEMP2, EFNA1, EFNA5, EGFLAM, EGFR, EHBP1, EHBP1L1, EHD1, EHD2, EHHADH, EIF1, EIF2AK1, EIF2B2, EIF3D, EIF4B, EIF4E2, EIF4H, EIF5, EIPR1, ELANE, ELAPOR1, ELF1, ELF4, ELL, ELMO3, EMC8, EML1, EML5, EMP1, EMP2, EMP3, EMX1, EMX2, ENHO, ENO1, ENO2, ENPEP, ENTPD2, ENTPD8, ENTREP2, EPAS1, EPB41L1, EPCAM, EPHA2, EPHB1, EPHX2, EPHX3, EPN1, EPPK1, EPS8L2, ERG28, ERGIC1, ERGIC3, ERICH5, ERRFI1, ESAM, ESPN, ESPNL, ESYT2, ETS1, ETS2, ETV2, EVC, EVL, EXD2, EXOC3L1, EXOC3L4, EXPH5, EXTL3, EYA2, EYA3, F3, FA2H, FAAH, FAAP20, FABP6, FAM117B, FAM120AOS, FAM131C, FAM151B, FAM168A, FAM178B, FAM219A, FAM220A, FAM47E-STBD1, FAM53A, FAM53B, FAM76A, FASTK, FBXL15, FBXL19, FBXL3, FBXO17, FBXO27, FCAMR, FCHO1, FETUB, FGA, FGFR4, FGR, FIBP, FIGN, FIGNL2, FIZ1, FKBP10, FKBP5, FLT4, FLVCR2, FNDC11, FNDC3B, FOLR1, FOS, FOSB, FOXC2, FOXK1, FOXN3, FOXP2, FOXRED2, FRMD3, FRMD8, FRMPD2, FSTL4, FTL, FUZ, FXYD1, FXYD2, FZD3, FZD4, GALE, GALNT14, GALNT9, GAMT, GAPDH, GARIN3, GCDH, GCLC, GDF15, GET1, GFPT2, GFUS, GGA1, GGACT, GGT1, GHRHR, GLI3, GLI4, GLIS1, GLIS2, GLIS3, GLUD1, GLYAT, GLYATL1, GMCL1, GMPPB, GNA11, GNA12, GNAL, GNB1, GPC1, GPER1, GPI, GPR132, GPR146, GPR148, GPR157, GPR37L1, GPT2, GPX1, GPX3, GRAMD2A, GRHL2, GRIN2A, GRK6, GRPEL2, GRWD1, GSDMA, GSE1, GSG1, GSN, GSTM4, GSTZ1, GTF2A1, GTF2IRD1, GTF3C2, GTPBP3, GUCD1, GYS1, HAAO, HADHA, HAGH, HAO2, HAUS5, HAVCR1, HCK, HDAC1, HDAC5, HDAC6, HECTD2, HES1, HES2, HES4, HEY1, HGD, HIBADH, HIF3A, HIP1, HIPK2, HIVEP1, HLA-A, HLA-F, HLF, HMGB1, HNF1A, HNF1B, HNF4A, HNRNPA2B1, HNRNPD, HNRNPDL, HNRNPF, HOGA1, HOOK2, HOXA10, HOXA3, HOXA4, HOXA5, HOXA6, HOXA7, HOXA9, HOXC10, HOXC13, HOXC4, HOXC9, HPCAL1, HPN, HRCT1, HS1BP3, HSD11B2, HSD17B4, HSF4, HSP90AA1, HSPB2, HSPB6, HSPB8, HSPB9, HSPBP1, HSPG2, HTRA1, HYAL1, ID1, IDH2, IER5L, IFRD1, IFT54, IGF1R, IGFBP3, IGFBP4, IGFBP5, IGFLR1, IKZF3, IL1R1, IL6R, IMP3, IMPA2, INAFM1, INF2, ING4, INKA1, INPPL1, INSIG1, INSR, INTS6L, IP6K1, IP6K3, IQCK, IQCN, IRF2BPL, IRF5, IRF6, IRF7, IRF8, IRS1, IRS2, IRX3, IRX5, ISG15, ISOC2, ITGA5, ITGB7, ITIH5, ITPR1, ITPR2, ITPRID2, ITPRIP, JADE2, JAG1, JAG2, JAK3, JAZF1, JDP2, JMJD6, JPH2, JUNB, JUP, KANK2, KANK3, KAT8, KATNAL1, KCNB1, KCNC3, KCNIP3, KCNJ1, KCNJ15, KCNK3, KCNN1, KCNV1, KCP, KCTD19, KCTD3, KDELR2, KHDC4, KHDRBS1, KHK, KIAA1671, KIAA1755, KIF5B, KIRREL1, KISS1R, KLF10, KLF11, KLF13, KLF15, KLF6, KLF7, KLHDC2, KLHL11, KLHL26, KLHL29, KLRG2, KMT2B, KMT5C, KRABD3, KREMEN1, KRT15, KRT18, KRT19, KRT7, KRT8, KRT80, KSR1, KXD1, KY, L2HGDH, L3MBTL2, L3MBTL4, LAMA5, LAMB3, LARGE1, LCK, LCN15, LCN8, LDB1, LDHD, LETM2, LGALS1, LGALS12, LGALS2, LGALSL, LGI4, LGR4, LHFPL5, LIFR, LIN37, LMBR1L, LMNA, LMTK3, LNX1, LOC730098, LOXL2, LPCAT3, LPP, LRAT, LRP1, LRP5, LRRC23, LRRC28, LRRC75A, LRRC75B, LRRFIP1, LRRK1, LSM4, LSR, LTBP3, LTBR, LTV1, LUC7L2, LURAP1L, LYL1, LZTS2, MAFA, MAFB, MAFG, MAFK, MAGIX, MALL, MAMSTR, MAN2C1, MAP1LC3B2, MAP3K12, MAP3K13, MAP3K6, MAPK12, MAPK3, MAPK9, MAPT, MARCHF9, MARCKS, MAST3, MATCAP1, MATCAP2, MBD6, MCC, MCFD2, MCU, MDH2, MED18, MED24, MEF2A, MEX3D, MGAT3, MGLL, MGRN1, MIB2, MICAL3, MICALL2, MIEN1, MIGA2, MILR1, MIOX, MISP3, MLF2, MLH3, MMAB, MMP24OS, MMRN2, MON1A, MORN1, MOV10L1, MPPE1, MPV17L2, MPZL2, MRPS31, MSH3, MST1, MST1R, MSX1, MSX2, MT1A, MT1E, MT1F, MT1G, MT1M, MT1X, MTCL3, MTFR1, MTSS1, MUC1, MVK, MVP, MXD1, MXI1, MYCBP2, MYH14, MYH9, MYO1F, MYO7A, MYORG, N4BP1, N4BP3, NAA38, NAA40, NAB2, NAE1, NAMPT, NANOS3, NAPA, NARF, NBL1, NCALD, NCOA7, NCOR2, NDEL1, NDRG1, NDST1, NECTIN2, NEDD4L, NEK9, NEMP1, NET1, NETO2, NEURL1B, NFE2L1, NFIC, NFIX, NFKB2, NGEF, NHEJ1, NHERF1, NHERF4, NIBAN3, NINJ1, NKX3-1, NNMT, NOD2, NOL3, NOP2, NOP53, NOSIP, NPHS1, NR1D1, NR1H3, NR2F2, NR4A1, NRDE2, NRP1, NRROS, NRXN2, NSG2, NTMT1, NUCB1, NUDT14, NUDT2, NUMA1, NUP62, NWD1, OAS3, OBSCN, ODAD1, OLIG1, OPA3, OPLAH, ORMDL3, OSGIN1, OSM, OSR1, OTOP2, OTUD5, P4HA2, PACS2, PAFAH2, PALM, PANK1, PANK4, PAPLN, PAQR5, PARD3, PARD6G, PARN, PARP10, PAX2, PAX8, PAXIP1, PC, PCBP2, PCDHGC3, PCK1, PCNX3, PCSK6, PCYOX1, PDE10A, PDE7A, PDE9A, PDGFA, PDGFB, PDIA5, PDK3, PDK4, PDLIM1, PDLIM4, PDP2, PEBP1, PEBP4, PECAM1, PER1, PER2, PES1, PEX10, PEX11A, PEX5, PFKP, PGBD2, PGBD5, PHACTR4, PHB2, PHC2, PHF20, PHF5A, PHLDA3, PHLDB1, PHPT1, PHYKPL, PIK3R1, PIK3R2, PIM2, PITPNC1, PITPNM1, PITX2, PKDCC, PKM, PLAAT2, PLAAT3, PLCH2, PLD6, PLEKHA2, PLEKHA7, PLEKHF1, PLEKHF2, PLEKHG2, PLEKHG4, PLEKHG6, PLEKHN1, PLEKHO2, PLIN1, PLPP4, PLTP, PLXNB2, PMEPA1, PMM1, PMS2, PNKP, PNMA8A, PNPLA2, POLA2, POLD4, POLR1G, POLR2I, POLR3E, POLR3H, POM121C, PON2, POU2AF3, POU3F3, PPARA, PPCDC, PPFIA3, PPFIA4, PPL, PPP1R13L, PPP1R16A, PPP1R37, PPP1R3C, PPP2R1B, PPP2R5C, PPP6R1, PRDM16, PRICKLE2, PRICKLE3, PRKACA, PRKAG2, PRKCH, PRKCZ, PRMT1, PRMT2IP, PROM2, PRPSAP1, PRR13, PRSS23, PRSS53, PRXL2B, PSAP, PSD4, PSMC1, PSMD3, PTAFR, PTGR1, PTK6, PTMS, PTPN3, PTPN6, PTPRG, PTPRM, PUF60, PWWP3A, PYCR3, QNG1, R3HDM2, RAB10, RAB11FIP5, RAB1A, RAB26, RAB35, RAB3A, RAB6A, RAB6B, RAC1, RAD23A, RAI1, RANBP17, RANGAP1, RAP1B, RAP1GAP, RAPGEFL1, RARA, RARG, RASAL1, RASEF, RASGEF1A, RASGEF1C, RASIP1, RASSF10, RASSF4, RASSF7, RBCK1, RBM12B, RBM3, RBM39, RBM42, RBM47, RBM6, RBP5, RCOR1, RELA, RERE, REX1BD, RFC2, RFPL2, RFX1, RFX2, RGS12, RGS14, RHBDD1, RHBDF2, RHBDL2, RHEBL1, RHEX, RHOA, RHOB, RHPN2, RIDA, RIOK3, RIPK4, RIT1, RLIM, RMND1, RMND5B, RNASEH1, RNASEH2C, RND3, RNF152, RNF186, RNF19B, RNF215, RNF216, RNF227, RNPEPL1, ROM1, RPA2, RPL18, RPL18A, RPL26, RPL28, RPLP0, RPP25L, RPS24, RPS6KA5, RPS7, RRAD, RRAS, RRM2, RSPH1, RTEL1, RUFY1, RUSC2, S1PR4, SALL1, SAMD11, SART1, SAT1, SAXO5, SAXO6, SBF2, SBNO2, SCAF1, SCAF11, SCAMP5, SCGB1D2, SCLY, SCN1B, SCN4B, SCNN1A, SCNN1D, SCRIB, SDC1, SDC2, SDC4, SDF2L1, SDHAF1, SDHB, SDSL, SEC14L5, SEC61G, SECTM1, SELENOW, SEMA3B, SEMA4A, SEMA4B, SEMA4D, SEMA4G, SEMA5B, SEMA6A, SEPTIN10, SEPTIN9, SERPING1, SERTAD2, SERTAD4, SESN2, SETBP1, SETD1A, SEZ6L2, SF3A1, SF3B5, SFXN5, SGSM1, SH2D5, SH3BGRL3, SH3BP2, SH3BP4, SH3GL3, SH3GLB2, SH3PXD2B, SH3RF2, SH3TC1, SHANK2, SHC1, SHH, SHLD2, SHMT2, SIGMAR1, SIN3A, SIPA1, SIVA1, SKAP2, SKI, SKIDA1, SKP1, SLAIN1, SLC13A3, SLC16A12, SLC16A2, SLC1A1, SLC1A4, SLC1A5, SLC22A11, SLC22A12, SLC22A16, SLC22A4, SLC22A5, SLC25A15, SLC25A23, SLC25A29, SLC25A34, SLC25A35, SLC25A37, SLC25A44, SLC25A45, SLC25A48, SLC28A1, SLC29A1, SLC29A4, SLC2A1, SLC2A4RG, SLC34A1, SLC34A2, SLC34A3, SLC35B1, SLC35E2B, SLC35E3, SLC35E4, SLC36A2, SLC37A4, SLC38A1, SLC38A10, SLC39A14, SLC3A1, SLC44A2, SLC47A1, SLC47A2, SLC4A2, SLC4A4, SLC50A1, SLC5A1, SLC5A10, SLC5A9, SLC66A2, SLC6A12, SLC6A13, SLC7A9, SLC8A2, SLC9A6, SLCO4A1, SLCO5A1, SMAD3, SMG5, SMIM10L2A, SMIM24, SMO, SMTNL2, SNAI2, SNAP47, SNCG, SNORC, SNRPD2, SNRPG, SNTG2, SNU13, SNUPN, SNX10, SNX32, SNX33, SNX8, SOD2, SOD3, SOS2, SOX6, SP1, SPACA6, SPAG9, SPATA13, SPATA20, SPATA6L, SPATC1, SPEN, SPG7, SPHK1, SPHK2, SPNS2, SPOCK2, SPR, SPRY1, SPRYD3, SPSB2, SQSTM1, SRRM3, SRSF2, SRSF9, SSBP4, SSC5D, SSH3, SSPN, SSU72, ST3GAL1, ST6GAL1, STARD3, STAT5B, STC1, STEAP3, STING1, STK11, STK32B, STMN3, STON2, STPG3, STX10, STX11, STX12, STX1B, STX4, SUFU, SULT1C4, SULT2B1, SUN1, SUSD3, SUSD4, SUV39H1, SYCE2, SYNDIG1, SYNM, SYNPO, SYPL1, SYT8, SYTL1, SZRD1, TACC1, TACC2, TACC3, TADA2A, TARBP2, TBC1D10A, TBC1D14, TBC1D24, TBC1D25, TBL1X, TCF20, TCF7L2, TDRD5, TEAD1, TEDC1, TEF, TEX22, TFAP4, TFE3, TG, TGFA, TGIF1, TGM2, THAP8, THEMIS2, THRA, TIA1, TIGD3, TIMCC, TIMM17B, TJP1, TJP2, TK2, TLDC2, TLE5, TLN2, TMC1, TMC3, TMCO4, TMED1, TMED10, TMED8, TMEM106A, TMEM106B, TMEM121, TMEM132B, TMEM143, TMEM150A, TMEM17, TMEM176B, TMEM184A, TMEM198, TMEM222, TMEM37, TMEM38A, TMEM39B, TMEM52, TMEM72, TMEM80, TMTC2, TNFAIP2, TNFAIP8, TNFRSF14, TNFRSF6B, TNIP1, TNPO3, TNRC18, TNS1, TNS2, TNS3, TNS4, TOB2, TOM1, TOM1L1, TOP1MT, TOP2A, TOP6BL, TPCN1, TPCN2, TPD52, TPI1, TPM1, TPM3, TPRG1L, TPST1, TRABD2B, TRADD, TRAF2, TRAF3, TRAF7, TRAIP, TRAPPC1, TRAPPC12, TRAPPC6A, TRIB3, TRIM15, TRIM55, TRIM8, TRIOBP, TRIR, TROAP, TRPM4, TSC22D1, TSLIG1, TSPAN1, TSPAN12, TSPAN33, TSPAN4, TTC38, TTC7A, TTLL13, TTLL4, TUBA1A, TUBA1B, TUBA8, TUBGCP6, TUFT1, TXN2, TXNL4A, TXNRD3, U2AF1L4, U2AF2, UBA52, UBALD2, UBAP2, UBB, UBC, UBE2D2, UBE2F, UBE2N, UBE2O, UBE2S, UBQLN4, UBTD2, UBTF, UPP2, URI1, USF2, USP2, USP37, USP39, USP4, USP42, USP5, UTRN, VAMP1, VAMP2, VASH1, VASN, VAX2, VCPKMT, VEGFA, VIPAS39, VKORC1L1, VNN2, VPS13D, VPS26C, VPS28, VPS35L, VPS54, VRK3, VSIG10, VSIR, VWA5B2, VXN, WAC, WARS1, WAS, WASF2, WBP1L, WDR13, WDR45, WDR91, WFDC2, WIPF2, WIPI1, WNT9A, WSB2, WWC1, XPC, XPO1, XXYLT1, YARS1, YEATS4, YPEL1, YY1, ZBTB10, ZBTB16, ZBTB21, ZBTB35, ZBTB42, ZC3H3, ZDHHC11B, ZDHHC7, ZFAND5, ZFAT, ZFP36, ZFP36L2, ZMYND8, ZNF107, ZNF142, ZNF251, ZNF354A, ZNF384, ZNF385A, ZNF395, ZNF449, ZNF462, ZNF467, ZNF487, ZNF490, ZNF503, ZNF514, ZNF557, ZNF564, ZNF565, ZNF579, ZNF608, ZNF628, ZNF668, ZNF680, ZNF696, ZNF697, ZNF736, ZNF784, ZNF83, ZNF839, ZNF843, ZNF862, ZPBP2, ZSWIM4
Column: 41467_2023_37211_MOESM7_ESM.xlsx-2_BAP1_DAPs-genesymbol_coaccess
Caption: of BAP1-mutants versus tumor cells from tumors without PBRM1 or BAP1 mutations. We identified 4**5**  Supplementary Data 5

Paper: PMC10042888 (part 1 of 4)
